Source: Rummagene, which extracts columns of genes from supplementary tables. Genes are given as human symbols even where the study used another organism, and not in the table's order.

Genes (5): CD36, FTH1, MSR1, SCARB1, TNF
Column: 41467_2022_33776_MOESM4_ESM.xlsx-Figure_8-Unnamed_2

Paper: PMC9613644
